Paper: PMC5840674
Gene lists read by software from the paper's tables and supplementary files (Rummagene). Names were converted to human gene symbols, whatever the organism studied; row order is not kept.

Column: ol-15-04-5517.nxml--ZNF148
Caption: the predicted targets obtained using the three methods described earlier. In total, 132 mRNAs (**Table II**)  Identified potential target genes of microRNA-124-3p in hepatocellular carcinomaSQSTM1SMYD3PSEN1MPZL1IQGAP1GSNEPHA7CEACAM1AURKAABCA2
Genes (10): CDK6, ING3, SMAD5, GSC, MAPRE1, TLN2, ASPH, EPHA3, SPTBN1, PRRX1

Column: ol-15-04-5517.nxml--ZDHHC2
Genes (10): SPRY2, TJP1, ARHGDIA, PRLR, GRIN1, IL7R, EGR1, SMAD4, CDK4, MAPK14

Column: ol-15-04-5517.nxml--ZBTB20
Genes (10): PPP1R13L, CDK2, SEC62, GGPS1, IL11, TGFA, SPRY1, E2F5, ARHGAP1, MAPK10

Column: ol-15-04-5517.nxml--YAP1
Genes (10): IGFBP3, SPHK1, ARAF, CDC25B, SEC13, DTL, TFRC, PPARA, G3BP1, MAPK1

Column: ol-15-04-5517.nxml--WSB1
Genes (10): FMNL2, CD44, ANXA7, HTATIP2, SPARC, LRP6, SART3, DPP4, TFPI, PIK3CA

Column: ol-15-04-5517.nxml--WHSC1
Genes (10): HNMT, ANGPT2, LRP1, DLGAP5, CCNG2, PEA15, TET1, ROCK1, SPAG9, FGFR2

Column: ol-15-04-5517.nxml--WASF2
Genes (10): FGFR1, TCF4, CAPN2, HLA-E, PAQR3, LOX, DAB2IP, RELA, SP1, AKT2

Column: ol-15-04-5517.nxml--VIM
Genes (10): KLF4, TCF3, NAAA, RAB27A, DAB2, AHR, C1GALT1, SOX9, HIPK2, ETS1

Column: ol-15-04-5517.nxml--VASH1
Genes (10): ERN1, KIF14, HDLBP, CCN2, NECTIN2, SULF1, ABI1, SOS1, MYB, BMP6

Column: ol-15-04-5517.nxml--UBE3C
Genes (10): PTPN12, HDAC4, ST8SIA2, MTR, ERBB3, SORT1, BCL2L2, ABCC4, CRKL, JAG1

Column: ol-15-04-5517.nxml--TNFRSF10B
Genes (10): ITGB1, ERBB2, ABCC12, BCL2L11, CHEK1, PTP4A1, GYPA, MTAP, SREBF1, SOD2

Column: ol-15-04-5517.nxml--TLR7
Genes (10): SQSTM1, IQGAP1, MPZL1, SMYD3, EPHA7, AURKA, PSEN1, GSN, CEACAM1, ABCA2
